Paper: PMC4687632
Gene lists read by software from the paper's tables and supplementary files (Rummagene). Names were converted to human gene symbols, whatever the organism studied; row order is not kept.

Column: pone.0144436.s007.xlsx-After_2-Ig_domain
Caption: catalytic domains of protein tyrosine kinases (PTKc) and protein tyrosine phosphatase (PTPc) (Fig 1A, **S3 Table**)  Candidate genes in Fig 1A.The genes highlighted were expressed at more than 100 in mouse MCs (GSE10246).(XLSX)  Click here for additional data file
Genes (10): PDGFRB, FCGR2A, TIE1, NTRK3, VSIG4, CSF1R, FLT3, CD3E, CEACAM4, CD79B

Column: pone.0144436.s007.xlsx-After_2-Unnamed_2
Genes (80): SIGLEC8, ROR2, IL1RAPL1, PTPRK, VSIG4, MPZL1, LILRB2, SIGLEC6, SIGLEC9, CSF1R, NCR2, SLAMF6, DCC, PVR, KIR3DL1, ERMAP, SIGLEC5, CEACAM3, CEACAM1, PTPRS, FGFR1, MPZ, LEPR, NCR3LG1, FCRL3, DSCAML1, IL6ST, IL18R1, AXL, VSTM1, CSF3R, NTRK3, PTK7, ICAM3, LAIR1, CD22, SIGLEC11, LILRB4, BTLA, PDCD1, IL1R1, CDON, FCGR2B, BTN3A1, CD84, CD33, CD96, KDR, PILRA, SIGLEC15, PVRIG, PDGFRB, SIGLEC12, SIRPA, PDGFRA, FCRL2, SIGLEC10, IGF1R, SCN3B, IGSF9, TIGIT, IL1RAPL2, MERTK, TIE1, SCN1B, LILRB3, SIGLEC7, LILRB1, KIRREL1, FCRL4, CD300LF, IGDCC4, DSCAM, FGFR3, FCRL5, FGFR2, LILRB5, HLA-DMB, FLT4, CD300A

Column: pone.0144436.s007.xlsx-After_2-Unnamed_3
Genes (85): CEACAM4, L1CAM, BOC, SLAMF7, ANTXR2, CD226, BTN2A1, SDK1, CXADR, IL1RAP, ISLR2, VSIR, UNC5C, TMIGD2, LRRC24, SDK2, CD244, BTN3A3, NTRK1, IGSF11, ROR1, TMEM25, HAVCR2, LRRN1, IL18RAP, HEPACAM, TEK, UNC5B, CHL1, LINGO3, NRG2, LRIG2, NRCAM, TREML2, ANTXR1, MFAP3L, BTN3A2, UNC5A, ROBO3, CD1C, MXRA8, FCRL1, IL33R, BTN2A2, IL12RB2, LY9, IL6R, NTRK2, BTN1A1, PRTG, LRFN1, IGSF9B, PTPRU, JAM3, VSIG8, SEMA4G, NECTIN1, NECTIN2, LRRC4, FGFRL1, NEO1, TYRO3, PTPRD, LRIG1, MPZL3, PTPRF, IL36R, KIRREL3, NFASC, KIRREL2, NPHS1, LINGO1, PTPRM, CD28, CD79B, FCGR2A, JAML, ROBO2, IGSF3, CD3E, CEACAM19, NECTIN3, KIT, NRG1, FLT3

Column: pone.0144436.s007.xlsx-After_2-Unnamed_4
Genes (34): JAML, CEACAM3, TIE1, PTK7, IL36R, NTRK1, MERTK, CD300LF, KDR, TYRO3, CD28, BTN3A3, PTPRK, CD22, IL1R1, ROR2, AXL, CSF1R, FGFR3, IL1RAP, FGFR1, LEPR, BOC, DSCAM, TEK, CD96, PDGFRA, PTPRM, IGF1R, FGFR2, CEACAM19, PTPRU, ICOS, PDGFRB

Column: pone.0144436.s007.xlsx-After_2-Unnamed_5
Genes (22): ROR2, PTK7, ROR1, TIE1, PDGFRB, NTRK1, PDGFRA, AXL, FLT4, FGFR1, TYRO3, FGFR3, KIT, MERTK, NTRK2, IGF1R, CSF1R, FGFR2, TEK, NTRK3, KDR, FLT3

Column: pone.0144436.s007.xlsx-After_2-Unnamed_6
Genes (6): PTPRU, PTPRM, PTPRS, PTPRD, PTPRK, PTPRF

Column: pone.0144436.s007.xlsx-After_2-CLECT_domain
Genes (6): CLEC12B, CD72, KLRC1, CLEC4A, CLEC12A, KLRG1

Column: pone.0144436.s007.xlsx-After_2-Unnamed_8
Genes (11): CD93, ATRN, LY75, CLEC7A, DGCR2, KLRG2, CLEC1B, CD302, CLEC17A, PKD1, LAYN
